Paper: PMC12609750
Source: Rummagene, which extracts columns of genes from supplementary tables. Genes are given as human symbols even where the study used another organism, and not in the table's order.

Column: cancers-17-03556.nxml-Table_6-Gene; cancers-17-03556.nxml-Table_7-Average_mRNA_Expression; cancers-17-03556.nxml-Table_8-Gene
Genes (24): BRCA1, BRCA2, CCND1, CD274, CDH1, CDK4, CLDN3, CLDN4, CTLA4, ESR1, FOXA1, GATA3, KRT14, KRT17, KRT5, LAG3, MYC, RAD51, SNAI1, SNAI2, TIGIT, TWIST1, ZEB1, ZEB2

Column: cancers-17-03556.nxml-Table_6-Gene_1; cancers-17-03556.nxml-Table_7-Unnamed_4; cancers-17-03556.nxml-Table_8-Non-Basal_1
Genes (22): ALDH1A1, AR, ATM, CD44, CDH2, CHEK1, CHEK2, CLDN7, CXCL10, CXCL9, E2F1, EGFR, MIA, MKI67, MUC1, OCLN, PGR, STAT1, TP63, TWIST2, VIM, XBP1
